Paper: PMC9067452
Gene lists read by software from the paper's tables and supplementary files (Rummagene). Names were converted to human gene symbols, whatever the organism studied; row order is not kept.

Column: main.nxml--Association_SNP
Caption: OA GWAS SNPs reported to date, including both novel variants and those previously analysed (**Table III**)  Cartilage methylation quantitative trait loci (mQTLs) at OA association SNPs. The nearest protein coding gene to the mQTL is named. The physical location of the CpG (hg19 genome assembly) is reported. r2∗, linkage disequilibrium (LD) value between association SNP and the proxy SNP used for mQTL analysis; an r2 of 1.0 is perfect LD. r2∗∗, linkage disequilibrium value between the SNPs marking two mQTLs at a locus. rs6976/rs11177∗, SNPs are in perfect LD. FDR, P-values were adjusted to account for the tests performed using a false discovery rate (FDR) estimation based on Benjamini-Hochberg correctionCOLGALT2SNAP47RAPH1GNL3SLBPHLA-DPB1SUPT3H/RUNX2ASAP1PLECF2LTBP3MGPCPSF6SBNO1ALDH1A2CSKWWP2NF1MAPTTMEM241GDF5RWDD2B
Genes (78): ZNF345, CHST11, DPEP1, LTBP3, NF1, HLA-DQB1, COL27A1, ERG, CHADL, JPH3, GSDMC, LRIG3, ZC3H11B, CPSF6, SOX9, AP3B1, ITIH1, TNC, MAPT, LMX1B, COMP, SMAD3, GNL3, IGFBP3, SLC30A10, F2, KIF26B, ANAPC4, ZNF678, DCDC1, DUS4L, FTO, ASTN2, COG5, CSK, ANXA3, BTNL2, ALDH1A2, CDC5L, DOT1L, ATP2B1, RAPH1, CAVIN2, FILIP1, WWP2, RAB28, MAP2K6, SCUBE1, RABGAP1L, TSKU, BMP5, RNF32, LTBP1, GLIS3, NCOA3, TGFB1, CCDC91, TP63, SPTBN2, FGF18, TGFA, COLGALT2, SLC44A2, ANP32E, GDF5, MOB3B, RBM6, NACA2, SBNO1, CRADD, SLC39A8, MLXIP, HLA-DPB1, IL11, RFLNA, COL11A1, HDAC9, PLEC

Column: main.nxml--Gene
Genes (21): SLBP, WWP2, MGP, MAPT, SNAP47, CPSF6, F2, PLEC, RWDD2B, GDF5, COLGALT2, SLC35D4, NF1, HLA-DPB1, GNL3, LTBP3, SBNO1, RAPH1, ASAP1, ALDH1A2, CSK
